Paper: PMC11923928
Source: Rummagene, which extracts columns of genes from supplementary tables. Genes are given as human symbols even where the study used another organism, and not in the table's order.

Column: Supplementary_Data3.xlsx-Sheet1-Table_SII_Top_200_sideroflexin_1-related_genes_from_Gene_Expression_Profiling_Interactive_Analysis_2
Genes (191): ABCE1, ABI1, ACBD5, ACTR3, ADAM17, ADNP2, AFF4, AGFG1, AGGF1, AP1G1, AP5M1, API5, APOOL, ARF3, ARL5A, ARPP19, ASXL2, ATP2A2, BIVM-ERCC5, BZW1, C2orf69, CAMSAP1, CAMSAP2, CANX, CDC23, CEP97, CKAP5, CLASP1, CLINT1, CLPX, CNOT6, CORO1C, CPSF2, CREB1, CSNK1G3, CSNK2A1, CTDSPL2, CYB5R4, DCAF7, DCTN4, DDX18, DHFR, DIP2B, DLD, DLG1, DNAJB14, DPP8, EGLN1, EIF2S1, EIF3J, EIF4E, EIF5, ETF1, EXOC5, EXOSC2, FAF2, FAM120A, FBXW11, FKTN, FYTTD1, G3BP1, GEMIN5, GMFB, GNA13, GOSR1, GSK3B, GTF2H3, HAUS2, HNRNPK, HSPA4L, HSPA8, IARS1, IDH3A, INTS2, IPO7, ITCH, KCMF1, KDSR, KIAA1191, KIF2A, KPNA1, KPNA4, L2HGDH, LARP1, LARP4, LDAH, LIN54, LMBR1, LNPK, LRRC58, MAP3K2, MAPK1, MAPK6, MAPK9, METTL2B, MFAP3, MIEF1, MRPL19, MTMR1, MTPN, NAA15, NAA50, NDUFS1, NF1, NIPA1, NLN, NMD3, NUDT21, OGFOD1, OPA1, ORC4, PAFAH1B1, PAK2, PANK3, PCYT1A, PDE12, PEX26, PGAM1, PGGT1B, PGK1, PHAX, PIGX, PIK3CA, POM121, PPP2CA, PPP2R5E, PPP4R3B, PRMT3, PRPF40A, PSME3, QSER1, RAB10, RAB21, RABL3, RAD50, RBM12, RBM27, RIT1, RO60, RPE, RSRC1, SCRN3, SDE2, SEC24A, SEC24B, SELENOI, SENP2, SENP5, SLC25A46, SLC33A1, SMAD1, SMAD5, SMC1A, SMG7, SMIM15, SNX13, SPAST, STARD7, STRN, TENT4A, TMED7-TICAM2, TMEM106B, TMEM167A, TMX1, TNPO1, TSLIG2, TSR1, TUBGCP4, UBA5, UBA6, UBE2D3, UBE3C, UBE4A, UBQLN1, UBXN7, UCHL5, USP10, USP38, VDAC1, VPS26C, VTA1, WDFY3, WDR36, WSB2, YIPF5, YIPF6, YWHAG, YWHAQ, ZFP91, ZNF148, ZSCAN29
